Paper: PMC12465034
Gene lists read by software from the paper's tables and supplementary files (Rummagene). Names were converted to human gene symbols, whatever the organism studied; row order is not kept.

Column: main.nxml-Table_V-Gene
Genes (9): TNF MARCO IFNL3 NOS1 VDR IFNL4 ADRB2 IFNG IL6
